Paper: PMC6760204
Gene lists read by software from the paper's tables and supplementary files (Rummagene). Names were converted to human gene symbols, whatever the organism studied; row order is not kept.

Column: 41467_2019_12069_MOESM3_ESM.xlsx-Table_2-Unnamed_0
Caption: Source data
Genes (24): TCEA1 RHOC CANX MUC22 RTCB NOTCH4 CD151 CARS1 SOX13 NME2 SERP1 FOXC2 CALR PBX3 HOXB3 CDH13 KLF16 CTNNB1 PBX4 GLMP SOX2 RFX3 SAMHD1 CDH6
